Gene lists read by software from the paper's tables and supplementary files (Rummagene). Names were converted to human gene symbols, whatever the organism studied; row order is not kept.

Genes (66): ATOX1, NLRP3, DAXX, HSF1, C6orf136, PDHB, LIPT1, MT1G, ARF1, CUTC, MT1E, LCAT, TFRC, CYP1A1, LOXL2, SCO2, CDKN2A, AANAT, MT1B, NFE2L2, AQP1, PARK7, ANKRD9, SLC31A1, COMMD1, MT1H, MT1F, ATP7B, AOC1, MT1A, DLAT, PAM, SOD1, CCDC22, ABCB6, MUC2, MT1HL1, ATP5F1D, SORD, FDX1, MT1M, BECN1, NLRP2, MT1X, PRND, SLC25A3, PDHX, MAP1LC3A, NLRP7, AQP2, ATP7A, APP, MT-CO1, SCO1, HSPD1, MT2A, MT4, IL1A, COX19, PRNP, XIAP, BACE1, SOD3, MT3, CDK1, SNCA
Column: Table_1.xlsx-Sheet1-GeneCards_results

Genes (471): SPEF1, DMTF1, STX4, LILRB3, DNAJB2, EPHB2, MAGEL2, SLC52A1, MADCAM1, GALNT7, ELK4, GOLM1, SMR3B, DDAH1, AQP9, DPYSL2, PPP4C, ARAP3, MOAP1, ZNF654, TFF1, CRYZL1, SLC37A1, FUCA1, PDCD1, MT1M, FGF23, GNAZ, EFR3A, DVL3, DYNC1LI2, TSC22D2, CSAD, CYP2E1, ATP5MC2, THOC6, RFX7, DNAJC10, FES, RCVRN, OGA, ETNK1, TAS2R1, PLXNB3, HEY2, FGF20, JUND, GMNN, SMC3, GOLGB1, ACAA1, SMG5, MTR, PLEK2, NGB, CA3, ECSIT, HEXA, CRYBG2, HOXA9, GPR52, FBXO42, CHMP5, INPP4B, TMEM134, CDH15, TMBIM4, B3GAT1, MBOAT7, ITGB3BP, SCN8A, EPS8L1, MYBPH, NELFE, TMEFF1, GAGE1, NCR1, TOMM34, EYA2, DCBLD2, HOXA2, SKP2, LRCH4, MCC, TNFAIP2, ANK2, OTUB1, SERPINA4, PRELID3B, TMX1, EIF2B1, SPAM1, WT1, HEMK2, ZNF473, GPR25, OR3A3, HSPBAP1, HAAO, SULT1A1, DNASE1L1, ADRA2C, SNRK, ICMT, MRPS7, NRCAM, ATP2C2, EVX1, C2, ENSA, HNRNPD, RXRG, PDGFRA, PBRM1, RAD21, EPB41L4A, KCNMB4, OR11A1, CHPF, NDUFS6, BICRA, PIK3CA, ESF1, TIA1, COL11A2, DIAPH1, KIAA0513, HLA-DRA, CD200, SPPL2B, TMEM100, KCMF1, NINJ1, PEX11A, OLFML1, SRSF3, HPS1, IFI6, CCHCR1, GLRB, GPX4, TXN2, SERPINA2, POU3F1, PSG3, ECHS1, FGA, IL6ST, NRXN3, XAB2, PITX3, SOX17, GRK4, PPP3CC, ZKSCAN7, APBB1IP, RANBP9, REG1B, CDR2L, B3GAT3, ITIH3, UTP14A, SLC29A2, TINAGL1, RIBC2, GP9, KRTAP2-4, HADHB, PDGFB, ADAM12, TRIM45, PDHA1, S1PR4, GABRP, RBX1, BUB1B, GOLGA8B, CCDC91, DCAF1, GYS1, CSNK2A3, ARHGAP25, CLCN4, CDKN1C, PKD2L2, GUCY1A2, BRWD1, ENTPD2, ASPH, ATP10A, RABEPK, ATG7, TIAM1, ADRA2A, IQCB1, DFFB, NQO2, ZNF471, MEOX1, ENTPD5, PGC, GPR143, NEU1, STXBP1, MPI, CFAP20, OR51E2, CDK9, S100A6, DTNA, CYP4F2, MAGEA8, TRPC5, PRKG2, VPS13B, SPN, CUL5, GINS3, HOMER2, SLC38A6, FOXN1, ATP5ME, USP3, CFD, RRAGC, RGS7, ST7, DTYMK, GNAO1, CAMK2A, GAS6, NUDT18, SEMA4A, CACNA1B, DSPP, HLA-F, MC5R, GANAB, SHLD2, UNC13B, RFPL1, ARHGAP35, ZNF133, PTH2R, EFNB2, RHCE, ZNF20, ELK3, ATF2, DYRK3, IMPDH1, LIN7B, CALML4, PDIA4, POLR2G, ELL, EPYC, MAGI2, HSP90B1, FOXE3, ASCL1, LANCL2, SAMM50, MIPEP, PTPRS, POLD2, HELZ, SSR2, PLP2, MYO1C, ZNF22, ELP1, TGFB2, VASP, C3AR1, CDA, GPR39, FYN, FXYD5, ANTKMT, TNFRSF21, POLR1C, KREMEN2, ERMP1, PRSS3, MRPL42, GIPC1, F5, BSCL2, TUBG1, MRPL46, MLNR, KHK, GGA3, ZNF205, PLCL2, TOX3, PLEKHO2, EML1, MIP, TNFRSF25, TNFRSF10C, FANCE, RNF123, PLA2G4C, ZNF230, DRD1, STK16, ANXA5, THBS4, DGKI, SEMA3B, ACOT11, NUFIP1, CLPS, SULT1C2, G3BP1, CLN6, TRIM31, ID3, TSEN2, NUDT15, RACGAP1, ACSF2, GNA11, DMAC2L, FASN, MAGEB1, AMMECR1, ADISSP, SURF1, MYT1, TNKS2, PARP1, FKBP8, DNAJC4, UTS2, MYO9B, GABRE, NDUFAF7, PLEKHA5, EFHC1, ZNF10, GHR, HOXD12, UBAP2L, KLF2, PPP1CB, SPATS2L, DDIT3, RRAGD, JAK3, ZDHHC13, LCMT2, GPRASP1, GSTZ1, SLC2A11, SEC24A, IFNA8, LRP1B, NUP98, LCN1, LILRA2, SDHC, PIWIL1, TRIM9, SNCA, LARGE1, SPINK4, MYCL, HNRNPU, RAB11FIP1, TBX3, GATA6, H2BC21, GC, HOXD9, ACKR5, CACNB3, TRABD, FCGR3B, PNPLA3, UBE2K, FKBP1B, DLST, GBF1, CCL25, NRAP, PARP8, SMAD3, TNFSF9, RAP2A, TRNAU1AP, SUMO4, MEF2A, TM9SF3, ABCA4, CST6, STAC, APOF, DDX3X, ZSCAN2, GNAI1, HMOX1, ASB7, TFB2M, C3, NXT2, ENPEP, ABCC8, MAPK3, CPNE1, SSR1, TGFBR2, AKIP1, EIF4A2, LPAR4, ENAH, SPOCK2, OR1A1, SPTA1, SLC38A4, BORA, RUBCN, TRMO, PIGO, PELO, ELAVL2, MED23, FAM131A, SERINC3, UCN, AUNIP, GAST, GINS4, TMEM214, ECM1, ATP6V1B1, EIF2B3, CADM3, ABHD8, RAMP1, ABHD5, RNASEH2B, BUB1, LMNB2, CALM2, SLC4A3, CREM, MAPKAP1, MMP28, TLX2, TIAL1, TSPAN13, MRFAP1L1, HLA-DQB1, PCYOX1L, FAM174C, TMEM50A, CIAO2B, SCN2A, MOG, TOX, CFAP74, NOX3, TSPAN31, TNFRSF1A, TTI1, MRPL24, MEFV, HNRNPC
Column: Table_1.xlsx-Sheet1-GSEA-GPL11670

Genes (486): LY6E, CD164, CFB, NR1H4, CAPN3, CAVIN1, RASSF4, SELENOP, PDZD2, HOOK1, IMPDH2, BCR, DDB2, POU2AF1, PVALB, STXBP1, CEBPB, USP14, LIPC, PECAM1, NUAK1, PSMB9, CFD, RIGI, MRPL35, KCNJ16, CIRBP, ZSCAN31, TRIM44, APCS, LAMP2, TSPAN13, NPC1, NID2, BMP2K, CA12, NDNF, RBPMS, GSPT1, G0S2, CLPX, SLC39A14, APOLD1, DNAAF11, TKT, EMG1, BST2, RPH3AL, CPVL, FCN3, HS3ST1, KLRK1, IGFLR1, RPL4, RASSF2, SPAG4, PAX8, VRK3, GCLM, NCOR2, CHI3L1, ARL4C, ITM2B, FGA, PDE2A, LIME1, JAM3, SLC17A2, EPHX1, TMEM106B, CISH, TAP1, STX7, RARRES2, CDH13, SLC22A13, VLDLR, ARHGAP25, FAM107A, UGCG, SH3YL1, SOD2, AASDHPPT, APOC2, MYOF, PROCR, TASOR2, WIPI1, SERPINA3, LRRN2, MARCKS, NHERF4, GBP1, EFNA1, TRMT11, IL32, NRAS, RNASEH2A, PDGFC, GFPT1, SLC25A46, FOLR1, SPINT1, CBX6, GCDH, CBR4, TMT1A, VMP1, PMP22, RRAS2, FGG, SDC1, ABLIM3, PGAP6, SLC6A12, CRABP1, C2, LCK, CA4, DESI1, GPX2, PTPRG, WARS1, AUH, JAM2, NONO, CRABP2, LBP, NRN1, APOL6, PMM2, HLF, IL2RB, GBP2, ASAP2, HMOX1, RARRES1, VAMP5, GPI, TDRD7, IMPDH1, TPSAB1, HLA-E, PUM3, GRAMD1C, ACSM3, PAFAH1B3, ZDHHC24, MFAP5, KCNJ1, DENND2D, RSPH14, TRIAP1, RGS3, H2BC21, ALDH1B1, CLEC3B, LAP3, SGK2, SNX10, SCLY, TMEM97, FZD6, TMED3, THOC6, PSMB8, WDR3, ATP1B1, MARCKSL1, CCL8, JUN, AKR1C3, SLC15A1, DAB2, SLC19A3, PSMB10, AIFM1, DEPP1, NOP2, LAMP1, SYNE1, CYP24A1, GSTZ1, LYRM2, KLF6, CDC50B, HTATIP2, GLB1L2, CD44, VNN1, TMEM176B, ATP9A, ENOX1, BNC2, MAL, TNFSF10, CCNG2, RHOC, FN1, TUFT1, HIF1A, DBI, IFNAR2, F3, TIGAR, IGFBP7, TCN1, SCIN, SMPD1, ABHD5, STX4, CCR2, RETREG1, MEFV, C1R, CRYAB, CX3CR1, SALL1, METTL5, PTPN1, ECT2, CYP4F2, HSPB2, WLS, TRIM38, HILPDA, SLCO2A1, NFIL3, PRSS23, EVI2B, PXDC1, PCK2, CDH1, CLDND1, CYP4A11, LTBR, POLD3, PTMA, ITM2C, CLDN8, CRYAA, PGCKA1, VWF, REG1A, MRPL2, PLAC8, TAGLN3, PHC2, NFKBIA, VCAM1, TMPRSS4, SPOCK1, UBXN6, CEBPD, LPGAT1, SPARCL1, BIRC3, SLC35F6, ADM, CYBC1, ITM2A, TSC22D3, TOB1, DDX17, TIMP3, PDCD2, UBE2L6, TRIM37, CAPG, XPNPEP2, GCNT3, RAB5IF, TMEM140, PDCD5, NFKBIE, HBB, COQ10B, ZBTB16, TIPARP, SLC31A2, EEF1E1, TMEM176A, SATB2, C3, ZFAND5, MEST, CRIP1, ANGPTL4, SHTN1, TMEM255A, TNFAIP3, IL17RB, GAREM1, MYL3, ELF3, CEL, PNMA2, STEAP1, RALA, TEAD4, SMC4, IRF9, RPS23, CCL20, EFEMP1, CXCL10, CCL4, GADD45B, CTSH, AMOTL2, IRAK1, FLOT1, NPHS2, LAMB3, ATP6V0E1, VAV3, GNA14, RESF1, CD8A, CD9, RSRP1, TBC1D4, HOMER3, ZNF189, STAT1, ATF3, FSTL1, SNTB2, CLIC5, AKR1C1, DNM1L, GADD45A, CCL14, PLAT, DTX4, PPIF, KIF2A, MBD4, ACTN1, PLAAT4, HBA2, EFHD1, RELB, GTF2E2, ADA2, GSR, PTPRO, SLC5A2, SOSTDC1, ARHGEF3, UBD, ORMDL2, DNASE1L3, AMBP, CD2, CHL1, GAS2, ACKR1, MTMR6, IFI35, CARS1, ARG2, SOD3, RAP1GDS1, F12, BAK1, SYNDIG1, PGM3, HSPB8, CCL2, NRP1, NDUFAF4, CPE, COBLL1, EMC8, BCL2L13, RNF141, ME1, ZFP36, SAT1, CLK1, AGR2, ID1, CNN2, SOBP, SECTM1, ADH1B, FUS, ST6GAL1, IDH3A, ANKRD6, GSN, CNIH4, MALT1, PAPPA, WTAP, INTS8, TMED5, PPP2R3A, ABCB1, DEFB1, ACTG1, SPATA20, CFDP1, PDK4, GHR, CLDN10, CLDN16, PLA2G4C, IFIH1, CTSA, AHNAK, PPP1R1A, ASAH1, NCF2, SH3GL2, TFCP2L1, RAB15, CKMT2, S100A2, VTN, PHACTR1, PIR, FGFR2, CAV1, SELP, KLRB1, IPO4, RIT1, PCNA, EGR1, MCM2, AKR1B10, PLA1A, PDHX, PROM1, PLPP3, GMPPB, ANO10, TYMP, TFRC, CD48, CA2, SGCB, MAPK13, ETNK1, MAFF, LRRC59, ICAM1, LBH, PCOLCE2, SLC35D2, CARHSP1, PLIN2, ENO2, ACSL5, RNASET2, DNALI1, FGL2, SRP54, CDH6, MRPS30, UAP1, NUDT21, WWC1, SASH3, CDC25B, LACTB2, MRPL15, FADS3, NDUFS1, AMACR, B4GALT5, CHCHD3, LUM, BHLHE40, ALDH1A2, FGB, GLRX2, EFNA4, ARSF, PLTP, RMC1, VAMP8, SOX9, WNT5A
Column: Table_1.xlsx-Sheet1-GSEA-GPL14663

Genes (10): GLS, LIAS, FDX1, PDHB, CDKN2A, LIPT1, MTF1, DLAT, PDHA1, DLD
Column: Table_1.xlsx-Sheet1-gene_from_PMID_35298263

Genes (1003): NUDT18, CBX6, PRSS23, NUFIP1, PLAAT4, CARS1, CYP2E1, GP9, NGB, TAGLN3, SPOCK2, RELB, HMOX1, TFB2M, LCN1, TRIM37, CYP4F2, MAPK3, B3GAT1, LIME1, TIAL1, SPEF1, UNC13B, DMAC2L, LIN7B, THOC6, CCL2, CA12, MBOAT7, SASH3, BRWD1, GALNT7, PLTP, B3GAT3, HLA-DQB1, SLC2A11, CFDP1, ZNF189, POLD2, FCN3, LPAR4, MC5R, ADAM12, LRP1B, CDK9, CNIH4, DDX17, NRXN3, RAD21, MBD4, CAVIN1, PTPRO, MEST, GAGE1, MRPS30, CFAP20, CACNA1B, EPYC, CLIC5, IL2RB, DVL3, TIAM1, ZKSCAN7, ICAM1, HSF1, EPB41L4A, LAMP1, UGCG, MTF1, FAM174C, CIAO2B, NHERF4, KLRK1, PSMB9, VRK3, ARL4C, MARCKS, EVX1, RBX1, ITM2A, LAMP2, RIGI, SULT1A1, DCBLD2, TRIM38, DNALI1, IL1A, IQCB1, PLXNB3, HPS1, PRNP, CAPG, LRRC59, TRIM45, TCN1, SELENOP, CNN2, PTPN1, KRTAP2-4, NFIL3, GPR39, NCR1, IFI35, CRYAB, SDHC, PLEKHA5, HOOK1, PVALB, NLRP3, STAT1, SPINT1, ARF1, TGFB2, DYNC1LI2, RAB5IF, PSMB10, ICMT, MRPL35, GSTZ1, CFB, ZDHHC24, SNX10, MT4, GPRASP1, H2BC21, OR51E2, MTR, EFEMP1, RALA, MADCAM1, SKP2, UBD, SLC6A12, SGCB, TRABD, ATP2C2, RRAGD, KIF2A, SCIN, CBR4, MT1B, COX19, MFAP5, PDGFB, SPINK4, SLC17A2, MOG, GNA14, RUBCN, UTS2, TNFRSF10C, FAM107A, PDK4, UBAP2L, RFPL1, ARAP3, LRRN2, OGA, SOX17, TINAGL1, TUBG1, SOBP, ZSCAN2, NLRP7, RANBP9, NONO, MAL, LRCH4, FBXO42, TXN2, ZNF471, BUB1, TBX3, HSPB2, SPATS2L, SCO1, IFIH1, DPYSL2, NFKBIE, ELK4, RHCE, PDCD1, FOLR1, CYP24A1, AUH, MYT1, BUB1B, NRAS, TOB1, SUMO4, WNT5A, GAREM1, APBB1IP, TSC22D2, DDIT3, FOXE3, MRPL46, ITIH3, TMEFF1, EPHX1, MAPKAP1, SMG5, CDA, DLST, TRIM31, MYBPH, IDH3A, APOLD1, SLC38A4, HADHB, MT-CO1, CDKN2A, RXRG, SLC39A14, RAMP1, CRYZL1, TMBIM4, CDK1, SPAM1, RESF1, EVI2B, UCN, UTP14A, PARP1, GOLGB1, ARHGEF3, PRELID3B, MRFAP1L1, ID3, ADA2, ARSF, MT1A, MUC2, GBP2, ATP7A, DAB2, FGFR2, OLFML1, TSPAN13, MYO1C, IFNA8, CPNE1, PDHX, MARCKSL1, RNASET2, NRN1, BST2, RCVRN, CYBC1, S100A6, ADH1B, LYRM2, CA2, CLDN16, ATP7B, DESI1, WIPI1, FZD6, ST7, OR3A3, TMED3, SH3YL1, SLC52A1, PDZD2, RFX7, PTMA, AGR2, TMED5, GBF1, CCR2, SAT1, RETREG1, AMACR, DYRK3, ELK3, GAST, ENAH, SSR2, FKBP1B, ABCA4, SPTA1, LCAT, ACAA1, HTATIP2, VAV3, AMBP, MRPL2, GCNT3, LBP, NRAP, HSPB8, FGF23, NCOR2, TNFSF10, VLDLR, POU3F1, CYP4A11, NUDT21, FGF20, PDHB, ADISSP, HS3ST1, CST6, EFHC1, TAP1, CYP1A1, NELFE, SLC35F6, UBE2L6, ATP9A, ACSL5, BECN1, GPR25, HOXD9, GHR, CHI3L1, ORMDL2, CSAD, PMP22, KCMF1, PIGO, PDE2A, CPE, AMMECR1, LMNB2, SULT1C2, EPHB2, WT1, LUM, RIT1, EFR3A, MIPEP, RIBC2, SOX9, MIP, BMP2K, DEPP1, XPNPEP2, STK16, TPSAB1, GINS4, CPVL, TSPAN31, ZBTB16, RNF123, CD8A, CD44, MAGEA8, BAK1, G0S2, PTH2R, SLC25A46, SMC4, ELAVL2, ATP5F1D, CX3CR1, DIAPH1, HIF1A, AMOTL2, SLC4A3, SHLD2, GOLM1, CLDND1, CDH15, SLC19A3, CA4, TFRC, TIA1, CCL4, GADD45B, CISH, HNRNPD, SOD3, TRIM9, ELP1, RPS23, LCMT2, CSNK2A3, WLS, TNFAIP2, TOMM34, ABCC8, TNKS2, VWF, SLC22A13, TM9SF3, SPPL2B, MED23, FUS, CEL, TMEM255A, RSPH14, BCL2L13, PBRM1, FUCA1, CCNG2, TSC22D3, SSR1, KCNMB4, SYNE1, SECTM1, INTS8, MAGEL2, TEAD4, LIPT1, USP3, FLOT1, RASSF4, NEU1, PLIN2, BCR, OTUB1, VPS13B, BORA, SERINC3, GINS3, KLRB1, ELL, CAMK2A, PRSS3, NDNF, PIK3CA, NPHS2, NDUFS1, LILRB3, STEAP1, CRYBG2, F5, COQ10B, ATP6V1B1, CHL1, TMEM176B, DFFB, ZFAND5, C2, PROM1, KCNJ1, NDUFS6, DLAT, HOMER3, PRND, PLCL2, AOC1, PCNA, GGA3, NRP1, TFF1, APOC2, CCL14, SMPD1, TMEM97, KREMEN2, CEBPB, LAMB3, REG1A, SHTN1, ERMP1, MAGI2, DAXX, CLK1, SOD2, DNM1L, CCL20, SOSTDC1, RGS3, PECAM1, RAB15, AQP2, DENND2D, PARK7, HSPBAP1, DTX4, FDX1, CCHCR1, HEMK2, GNAO1, DBI, TOX, SPARCL1, ALDH1B1, STX4, AASDHPPT, VASP, JAM3, GABRE, AQP1, APP, MT2A, AIFM1, POU2AF1, HLA-F, MT1H, EIF2B1, FN1, AHNAK, ABCB6, PCOLCE2, CFD, IRF9, PCYOX1L, GSPT1, MT1E, G3BP1, CLPX, LACTB2, RAB11FIP1, MEF2A, RASSF2, TMEM106B, PTPRG, MRPL42, FSTL1, RSRP1, PRKG2, CCL25, CAPN3, LILRA2, PDGFRA, TMEM50A, PEX11A, SPN, ECM1, VCAM1, WARS1, ANXA5, COL11A2, ACTG1, SRP54, EIF4A2, ZDHHC13, JAK3, CA3, GC, FGG, XAB2, TASOR2, SYNDIG1, CFAP74, GLRX2, KLF6, DNAJC10, FGL2, ENTPD2, ATP10A, TUFT1, CDC50B, ITM2B, PROCR, USP14, TIMP3, FADS3, AANAT, RPH3AL, SLC31A1, PSMB8, HILPDA, VMP1, ZFP36, LY6E, TSEN2, GNA11, ABCB1, ENTPD5, GSN, LANCL2, SEMA4A, HOMER2, SCO2, DDB2, SLC29A2, TRIAP1, GLRB, ZNF133, PPP3CC, HEXA, PPP2R3A, PGM3, TRPC5, PPP1CB, MAGEB1, SCN8A, SGK2, UBE2K, ECHS1, NINJ1, FOXN1, ANK2, PDCD2, GATA6, GPI, TMEM134, C3AR1, F12, EYA2, RPL4, PGCKA1, ESF1, GAS6, TRIM44, HOXA9, HLF, S100A2, CLDN10, ME1, GPX4, FCGR3B, NLRP2, TLX2, KIAA0513, GRAMD1C, BACE1, CCDC22, SLC31A2, GPR143, ARHGAP25, ARHGAP35, PLEK2, CRABP2, BHLHE40, ITGB3BP, C6orf136, JUN, MT1F, NR1H4, ZNF22, SMAD3, AKR1B10, HLA-DRA, ACKR1, CCDC91, NCF2, HELZ, SLC25A3, NDUFAF4, NFKBIA, TMEM176A, RACGAP1, RNASEH2A, PLP2, PUM3, ZSCAN31, CD9, RARRES1, SERPINA2, CADM3, PGC, PSG3, DGKI, SCLY, GPX2, CTSA, MYCL, PAPPA, TIPARP, PIR, CHMP5, CD2, EFNA1, TBC1D4, EMG1, PDCD5, RNF141, RMC1, OR1A1, SEC24A, MT3, CDC25B, TAS2R1, FXYD5, MRPL24, PPP4C, HEY2, VAMP8, SMC3, NFE2L2, TMEM214, TRMO, CD164, LAP3, ASCL1, SPAG4, PAM, CKMT2, MMP28, DDX3X, GMPPB, PLA1A, NPC1, MALT1, LOXL2, ADRA2C, ANTKMT, GPR52, EMC8, ZNF654, WWC1, ECSIT, SCN2A, FGA, COMMD1, GOLGA8B, GADD45A, TMPRSS4, LIAS, AQP9, MAP1LC3A, ZNF230, CRABP1, ABHD5, FGB, BNC2, KCNJ16, DTNA, SURF1, PELO, VNN1, COBLL1, POLR1C, INPP4B, ANKRD9, EML1, NUAK1, MAPK13, SNRK, TIGAR, HNRNPU, TKT, ECT2, LTBR, CIRBP, NDUFAF7, IL6ST, GNAI1, GIPC1, TDRD7, TGFBR2, DNAJC4, SRSF3, S1PR4, PLAC8, SLC38A6, GUCY1A2, ADM, MT1X, DDAH1, ASPH, PDIA4, TRMT11, LCK, ELF3, FYN, GBP1, CLN6, TNFSF9, ATF2, RAP2A, PITX3, GLS, ID1, IFI6, DNAJB2, RHOC, ENPEP, ACSF2, HSP90B1, UBXN6, APCS, CD48, CDH1, SOD1, SALL1, PTPRS, IMPDH2, MYOF, ASAP2, PXDC1, FES, PNPLA3, XIAP, TNFRSF1A, BSCL2, MLNR, GMNN, ITM2C, CXCL10, IGFLR1, NID2, PCK2, AKIP1, SLC15A1, GTF2E2, CDH13, TFCP2L1, VAMP5, HNRNPC, RABEPK, ENSA, SMR3B, NUP98, FANCE, GYS1, TRNAU1AP, PDGFC, TTI1, DLD, MOAP1, TMEM140, UAP1, PMM2, POLR2G, TYMP, REG1B, CREM, DCAF1, LPGAT1, STX7, FKBP8, GCDH, CEBPD, LARGE1, ARG2, APOL6, IRAK1, ABLIM3, IPO4, MRPS7, DRD1, SLCO2A1, CAV1, CUL5, EIF2B3, ATP1B1, SLC35D2, ETNK1, DSPP, DNAAF11, RARRES2, IL17RB, TNFRSF25, CDKN1C, SPATA20, SORD, TMX1, RBPMS, MEFV, MEOX1, CALML4, CLCN4, EPS8L1, GANAB, MTMR6, ALDH1A2, MCC, PKD2L2, CHPF, IFNAR2, PAFAH1B3, METTL5, RAP1GDS1, PPP1R1A, RNASEH2B, DNASE1L3, IGFBP7, ZNF473, IMPDH1, SELP, TNFAIP3, CUTC, SERPINA3, SERPINA4, GFPT1, ZNF10, AKR1C3, HSPD1, C1R, ATP5ME, GLB1L2, CLPS, EFHD1, AKR1C1, ATP6V0E1, CDR2L, MCM2, CCL8, HBA2, KLF2, TNFRSF21, NUDT15, JUND, PLEKHO2, EFNB2, PNMA2, CARHSP1, DMTF1, GSR, HBB, RGS7, VTN, KHK, PLA2G4C, CD200, CDH6, GNAZ, MT1G, PIWIL1, PLPP3, PHC2, SDC1, RRAGC, GABRP, DNASE1L1, IL32, ANO10, PGAP6, SLC5A2, WDR3, CHCHD3, JAM2, MPI, THBS4, GAS2, PPIF, TOX3, ASB7, MYO9B, FASN, ENO2, CTSH, TMT1A, CLDN8, SAMM50, ADRA2A, ATOX1, SPOCK1, EFNA4, LIPC, CACNB3, AUNIP, NOP2, SH3GL2, ZNF20, PDHA1, DEFB1, HLA-E, MT1HL1, ANKRD6, SEMA3B, DTYMK, SATB2, EEF1E1, ABHD8, ASAH1, NOX3, OR11A1, BICRA, ATP5MC2, APOF, SNTB2, STAC, NXT2, ENOX1, PHACTR1, FAM131A, CRIP1, PARP8, SNCA, ACOT11, HAAO, TMEM100, EGR1, SLC37A1, STXBP1, PLAT, HOXD12, CLEC3B, ST6GAL1, HOXA2, ACSM3, B4GALT5, GRK4, NRCAM, ACTN1, CALM2, GCLM, NQO2, MYL3, ZNF205, LBH, C3, ATG7, RRAS2, CRYAA, WTAP, MT1M, POLD3, ANGPTL4, MAFF, ATF3, F3, PAX8, MRPL15, ACKR5, BIRC3
Column: Table_1.xlsx-Sheet1-Summary

Paper: PMC10881670
